Gene lists read by software from the paper's tables and supplementary files (Rummagene). Names were converted to human gene symbols, whatever the organism studied; row order is not kept.

Genes (842): ABCC4, ABHD10, ABL2, ACAA2, ACADVL, ACBD3, ACCS, ACO2, ACOT7, ACSF3, ACTA2, ADAMTS14, ADCY6, ADGRE5, ADGRL1, AFG3L2, AHNAK2, AK3, AK9, AKAP6, ALDH1A2, ALDH3A2, ALDH5A1, ALG2, ALG6, AMACR, AMZ2, ANKRD13B, ANKRD39, ANKS1A, ANPEP, ANXA2, AOX1, APBB2, APOOL, ARAP1, ARF4, ARHGAP1, ARHGAP4, ARHGEF33, ARL11, ARMCX1, ARMCX3, ARPC1B, ARPC5, ARRB1, ASPHD1, ATAD1, ATF3, ATG10, ATG7, ATL3, ATMIN, ATOX1, ATP5F1A, ATP5F1B, ATP5F1E, ATP5IF1, ATP5MC1, ATP5MJ, ATP5MK, ATP5PO, ATP6V1B2, ATP6V1H, ATP7A, ATPAF1, B3GALT6, B3GLCT, BAIAP2L1, BANK1, BBS2, BCAP29, BCAR1, BCL2L1, BDH1, BDKRB1, BDKRB2, BID, BLNK, BLZF1, BORCS6, BTBD6, C1GALT1C1, C4BPA, C5AR1, CACNA1H, CACNG3, CADM1, CALML5, CALU, CAMSAP2, CAPN1, CAVIN3, CCDC43, CCDC8, CCDC87, CCL3, CCSER2, CD276, CD48, CD72, CD74, CD83, CD84, CD8B, CD99L2, CDC37L1, CDIPT, CDK5, CDK5RAP1, CDK8, CDKL4, CDR2L, CDYL, CDYL2, CEBPD, CEP170B, CEP250, CFAP263, CFAP46, CFL2, CGNL1, CHCHD3, CHCHD4, CHN1, CHRNB1, CIAPIN1, CIB2, CIITA, CISD1, CISD3, CIZ1, CLDND1, CLIC4, CMTM8, COA3, COG3, COG8, COL5A2, COPZ2, COQ10A, COQ6, COQ9, COX10, COX4I1, COX6A1, COX7A2L, CPEB1, CPN2, CRBN, CRLS1, CRTC3, CRYAB, CSF1, CTH, CTNNB1, CTSK, CTSZ, CXADR, CYB5R1, CYC1, DAPK1, DCAF10, DCSTAMP, DECR1, DELE1, DENND2C, DENND2D, DENND4B, DEPDC5, DEPDC7, DGKD, DGKG, DHRS9, DHX32, DIPK1A, DLD, DLG3, DLST, DMP1, DNAJB14, DNAJC15, DNAJC16, DNAJC19, DNAJC2, DNASE1L1, DNM1L, DNM3, DNMT3L, DOCK9, DOK6, DOP1B, DR1, DST, DSTN, DUSP14, DUSP19, DUSP22, DUSP4, E2F3, EAF1, EAF2, ECSCR, EEF1AKMT3, EGR2, EHD2, EHF, EIF3M, ELAC1, ELMO1, ELOVL5, EMC7, ENC1, ENPP2, EPHA3, EPS8, ESYT2, ESYT3, ETFA, ETFRF1, ETNPPL, ETS1, EVL, F11R, F13A1, F2R, FAM20A, FAM222A, FAM241B, FAM25A, FAM53B, FASTKD2, FBLIM1, FBP2, FBXL2, FBXO28, FBXO32, FBXW9, FCHO1, FCHO2, FES, FGL2, FHL2, FJX1, FKBP10, FKBP14, FKTN, FLNB, FLRT3, FNBP1, FNDC10, FOSL1, FXYD5, FZD5, GAB3, GALNT6, GAS2L1, GATB, GCLM, GDF15, GEM, GFPT1, GLB1, GLDN, GLIPR1L2, GLRX2, GLUD1, GMPR, GNAI2, GNB2, GNE, GNG7, GOLGA3, GOLGA4, GOLGA7B, GOLGB1, GORAB, GOT2, GPALPP1, GPR137B, GPR68, GPRC5A, GRAP2, GRK5, GTF2H5, HABP4, HACD1, HADHB, HAUS2, HCFC1R1, HCK, HDDC2, HIGD1A, HMGA1, HMGA2, HOMER3, HOOK3, HPDL, HS2ST1, HSD3B7, HSF4, HSPA9, HSPB7, IARS2, IBSP, IDH3A, IDNK, IER3IP1, IFT20, IFT25, IFT88, IGFBP6, IL12RB1, IL17RC, IL18BP, IL2RG, IL34, IL4I1, IL7R, IMMP1L, INKA2, INO80C, INPP5D, IP6K3, IRF5, ISCU, ITGA6, ITGAE, ITGAX, ITGB3, ITPKB, JKAMP, JOSD2, KANK1, KAZN, KCNK13, KCNQ5, KCTD21, KGD4, KIAA2013, KIRREL2, KL, KLC2, KLHL36, KLHL38, KLK13, KRT76, KSR1, KYAT1, L3HYPDH, LACC1, LACTB2, LAG3, LANCL1, LARP1B, LARS2, LDHB, LDLRAD3, LENG9, LGMN, LIAS, LIG3, LIN7A, LIN7B, LIN7C, LIPG, LIPT1, LMAN1, LMNA, LNPK, LOX, LPAR1, LPCAT1, LPIN2, LPL, LRFN3, LRPPRC, LRRC15, LRRC73, LRRCC1, LRRIQ3, LSM6, LST1, LYPLAL1, LYRM2, LYRM9, LZTFL1, MAFF, MAIP1, MAMLD1, MAN1A2, MAP1A, MAP1B, MAP3K1, MAP3K5, MAP3K9, MAP4K1, MAP9, MAPK12, MARVELD1, MATCAP1, MATK, MBNL3, MBTPS2, MCAM, MCEE, MCOLN2, MCRIP2, MDFIC, MDH1, MDH2, ME1, METAP1, METTL1, METTL15, METTL23, MEX3C, MFGE8, MFNG, MGMT, MGST3, MINPP1, MIPEP, MITF, MKNK1, MLANA, MLLT11, MMP12, MMP2, MMUT, MORN4, MOSPD3, MPC1, MPC2, MPHOSPH10, MPLKIP, MPV17, MRPL12, MRPL16, MRPL2, MRPS22, MRPS24, MRPS30, MRPS31, MRPS35, MRPS6, MSANTD3, MSC, MSS51, MTCH1, MTERF1, MTFR1, MTHFD2, MTMR2, MTUS1, MTX3, MYL11, MYO1B, MYO1D, MYO1E, MYO5B, MYOF, NAA25, NAA30, NAB2, NAP1L1, NAT14, NAT16, NAV2, NCKAP1, NCKAP5, NDFIP1, NDFIP2, NDN, NDST1, NDUFA1, NDUFA10, NDUFA12, NDUFA13, NDUFA2, NDUFA5, NDUFAB1, NDUFAF6, NDUFB1, NDUFB10, NDUFB4, NDUFB5, NDUFB7, NDUFB8, NDUFC1, NDUFS1, NDUFS3, NDUFS7, NDUFV3, NECTIN1, NEDD1, NEIL2, NEK3, NEXN, NFATC1, NFE2L1, NFKB1, NHERF1, NHLRC3, NHP2, NHS, NIBAN2, NID2, NIPA2, NISCH, NKG7, NME5, NMRAL1, NMU, NOA1, NOL3, NPC1, NSMAF, NSMCE4A, NT5C, NT5DC1, NXPE3, NXPH3, OCA2, OCSTAMP, ODAD4, OPA1, ORMDL1, OSBP, OSBPL11, OSBPL8, OSGIN2, OTULINL, P3H4, PABPC4, PACSIN2, PAFAH2, PAM16, PARP8, PATZ1, PCGF5, PCSK6, PDE11A, PDHX, PDPN, PDXDC1, PEA15, PEX13, PEX19, PFKM, PFN2, PHLDA1, PHLDA2, PHLDA3, PHLDB2, PI4K2A, PIANP, PIGG, PIGP, PILRA, PIWIL4, PKN1, PKN3, PKP1, PLCG2, PLEKHA1, PLEKHA4, PLEKHA5, PLEKHA8, PLIN2, PLS3, PLXNC1, PNMA2, POLK, POU2F2, PPARGC1A, PPAT, PPFIBP1, PPIP5K2, PPM1H, PPP1R14B, PPP2R2B, PPP3CB, PRAG1, PRDM8, PREPL, PRIMPOL, PRKCA, PTER, PTGES2, PTGR2, PTK7, PTPN9, PYGO2, PYURF, RAB11FIP3, RAB12, RAB13, RAB22A, RAB38, RAB3GAP2, RAB5A, RABGGTB, RAC1, RANBP17, RASGRP3, RASSF8, RAX2, RBMS1, RCN2, RDH11, RDH13, RETREG1, RFXANK, RGCC, RHBDL3, RHOD, RIBC1, RMDN1, RNASEH2B, RNASEK, RNF145, RNF166, RNF187, RNF6, ROR2, RPA3, RPAP3, RPRML, RPS6KA3, RPS6KA5, RTN4, RUFY4, RUSC2, S100A13, S100A4, S100A6, S1PR5, SACK1H, SCLY, SCML4, SDHA, SDHAF1, SDHB, SDHD, SEC14L2, SEC22A, SEC63, SELENOM, SEMA3F, SERINC1, SERPINB6, SERPINE1, SERTM1, SESN3, SETD4, SEZ6L2, SFXN3, SFXN4, SGIP1, SGMS2, SGSM2, SH3BGRL, SH3BGRL3, SHC1, SHC3, SHD, SHISA4, SIGLEC15, SIK1, SLAMF7, SLC11A2, SLC12A5, SLC13A3, SLC1A5, SLC22A23, SLC25A4, SLC26A3, SLC29A1, SLC35E4, SLC35F5, SLC39A13, SLC39A3, SLC39A6, SLC39A8, SLC39A9, SLC41A2, SLC44A1, SLC45A1, SLC45A2, SLC45A4, SLC51B, SLC5A3, SLC9A6, SLC9A7, SLC9B2, SMAD3, SMAP2, SMIM20, SMIM8, SNRNP48, SNRPN, SNX25, SOAT1, SPAG9, SPART, SPECC1, SPHK2, SPIRE1, SPIRE2, SPNS2, SPNS3, SPRYD7, SRD5A1, SREBF1, SSC5D, ST3GAL1, STAC2, STAM, STARD13, STARD9, STEAP1, STK3, STUM, STX1A, STX3, SUFU, SUGP1, SUSD5, SVEP1, SYCE2, SYNC, SYNGR1, SYNJ2BP, SYNRG, SYT11, SYT12, TACC2, TASP1, TATDN3, TBC1D19, TBXAS1, TCIRG1, TDRD6, TFPI, TFPI2, TFRC, THAP2, THAP5, THAP6, TIMCC, TIMP2, TIPE3, TJP1, TLN2, TLR1, TLR5, TLR6, TLR8, TM2D3, TM4SF19, TM6SF2, TMBIM1, TMED10, TMEFF1, TMEM119, TMEM151A, TMEM161B, TMEM168, TMEM170B, TMEM216, TMEM65, TMEM69, TMEM71, TMEM9, TMPPE, TMPRSS9, TMSB10, TMX2, TNFRSF12A, TNFRSF18, TNIP3, TNNT1, TOMM20, TOMM7, TOX2, TP53, TPST2, TRAM1L1, TRAP1, TRAPPC4, TRAPPC9, TRIAP1, TRNT1, TRUB1, TSACC, TSKU, TTC39B, TTC7B, TYW3, UBAC2, UBE2G1, UBE2QL1, UBTD1, UCHL1, UFSP2, UNC50, UQCRC1, UQCRC2, USP14, USP35, USP53, UTP23, VASN, VDAC2, VGF, VGLL2, VPS37A, VPS52, WDR35, WDR93, XIAP, XPR1, XTBD1, YAE1, YIPF5, YWHAB, ZBTB22, ZBTB37, ZBTB42, ZC2HC1A, ZCCHC3, ZFAND5, ZFP36L2, ZFYVE16, ZNF140, ZNF182, ZNF277, ZNF414, ZNF462, ZNF516, ZNF618
Column: Table_2.xlsx-Brown_ISF-Unnamed_0; Table_2.xlsx-Brown_ISF-geneid; Table_2.xlsx-Brown_ISF-geneSymbol; Table_2.xlsx-Brown_SF-Unnamed_0; Table_2.xlsx-Brown_SF-geneid; and 1 more
Caption: among SF and ISF datasets separately (hub genes are denoted by bold cells in **Supplementary Table 2**)  Click here for additional data file

Genes (77): ADAMTS17, ADGRG2, AMOTL1, ANKEF1, APLP1, B3GNT8, CACNA1B, CACNA1G, CCDC136, CCN2, CDH3, CFAP251, CGREF1, CRIP2, CROT, CTTN, DOCK6, DPYSL3, EML1, ENOX1, EPB41L1, EVA1A, EXD1, FAM186B, FHIP1A, FHL5, FLNC, FZD7, GAS6, GET1, GJB2, GLIS2, GNB5, GPC1, GPR63, HAPLN4, HID1, HRC, IGSF9B, IRF8, LDOC1, LRRC32, LRRC57, LYNX1, MAP3K8, MID1IP1, MMP13, NDRG4, NECTIN3, NEFL, NRL, OXCT1, OXR1, PDE2A, PKP2, PLCD1, PPP1R9A, RAB1B, RADIL, RHOU, RPS6KB2, SCAMP2, SCIN, SCRN1, SLC2A10, SNTA1, SOWAHC, ST3GAL6, ST8SIA5, STOX1, SYNPO, TMEM220, TNFRSF19, TRIM16, TRIM71, TRIM8, UNC13A
Column: Table_2.xlsx-Black_ISF-Unnamed_0; Table_2.xlsx-Black_ISF-geneid; Table_2.xlsx-Black_ISF-geneSymbol; Table_2.xlsx-Black-Unnamed_0; Table_2.xlsx-Black-geneid; and 1 more
Caption: among SF and ISF datasets separately (hub genes are denoted by bold cells in **Supplementary Table 2**)  Click here for additional data file

Genes (80): ABHD14A, ABHD18, ADAMTS12, AK1, AK4, ALDOC, ALKBH5, ALS2CL, ANK2, ANKRD37, APLN, BIN1, BNIP3, CCDC80, COXFA4L2, CSRP3, DDAH2, DDIT4, ENO1, ENO2, ENOSF1, EPHB3, EPHX2, ERC2, ETV7, FAM162A, FGF11, FLT1, GAPDH, GARIN1A, GARIN1B, GPRC5B, HEY2, HK1, IGFBP2, KISS1R, LDHA, LTBP3, MCCC2, MIF, MPI, MYLIP, NIPAL2, NRN1, P4HA1, PAPSS2, PFKL, PGAM1, PGK1, PLXND1, PPP1R3C, PPP1R3G, PRDX4, PRDX6, RBFA, RBM34, RHBDL1, RITA1, SAMTOR, SLC22A3, SLC25A23, SLC2A1, SPRY4, ST6GALNAC4, ST6GALNAC6, STC1, TAF9B, TGFBR3, TMEM116, TNFSF15, TPI1, TRMT2A, TTC12, TTC16, TYW5, USP50, VEGFA, YPEL2, ZNF653, ZNF667
Column: Table_2.xlsx-Pink_ISF-Unnamed_0; Table_2.xlsx-Pink_ISF-geneid; Table_2.xlsx-Pink_ISF-geneSymbol; Table_2.xlsx-Pink_SF-Unnamed_0; Table_2.xlsx-Pink_SF-geneid; and 1 more
Caption: among SF and ISF datasets separately (hub genes are denoted by bold cells in **Supplementary Table 2**)  Click here for additional data file

Genes (150): ABCC9, ACOX1, ACVR1B, ADCK2, ADGRE1, ADM2, AMMECR1L, ANKRD55, AOAH, AREG, ARID5B, ASCC1, ATP6AP1, BCDIN3D, BUD31, CA12, CALCOCO2, CBLL1, CCDC120, CCNK, CHAMP1, CLDN4, CREB1, CRK, CRNKL1, CRP, CUL2, CWC25, DAP3, DCAF5, DDIT3, DHX36, DKC1, DNAH14, DTWD1, DUSP28, EGLN2, ELOVL4, EREG, EXOC8, FAF2, FAM76A, FBXO6, FNIP1, FOSL2, GABARAP, GADD45B, GALNT4, GK, GLG1, GOSR1, GP5, HEY1, IER3, IL22RA2, ILF3, INO80, INTS4, IRAK4, IRF2, JSRP1, KCNJ2, KCNJ8, KCTD6, KHSRP, LAMB3, LONRF3, LYPLA2, MAD1L1, MIEF1, MPC1L, NAXD, NCOA5, NECTIN2, NFKB2, NLRP2, NR1D2, NR4A3, NRDE2, NSUN2, NSUN6, NUCLEOLIN, NUP214, P2RY14, PAIP1, PDCD11, PHF23, PIGC, PIP4K2C, POC5, POLR2A, POR, PPARD, PPP1R2, PPP2R2A, PRNP, PRR15, PSME4, PTBP1, PTPN23, PTPRJ, RAB20, RAB35, RAB8A, RAB8B, RABL6, RAP1B, RAPGEF2, RBM7, RBM8A, RELB, RENBP, RNF34, RNF4, RPS6KA2, SACK1G, SAP30BP, SART3, SAXO6, SCAF4, SEC16A, SEC24C, SH3GLB2, SHMT2, SMCR8, SOWAHB, SSRP1, STAT3, SUPT5H, SWAP70, SYNPO2, TBL1X, TEN1, THRAP3, TMEM120A, TMEM167B, TOE1, TOX4, TSTD2, UBAC1, WASHC1, WBP11, WDR45, WDR59, ZC3H18, ZCCHC7, ZKSCAN1, ZNF200, ZNF322, ZNF830
Column: Table_2.xlsx-Green_ISF-Unnamed_0; Table_2.xlsx-Green_ISF-geneid; Table_2.xlsx-Green_ISF-geneSymbol
Caption: among SF and ISF datasets separately (hub genes are denoted by bold cells in **Supplementary Table 2**)  Click here for additional data file

Genes (44): CASP10, CGAS, CMPK2, CXCL10, DDX60, DDX60L, EIF2AK2, EPSTI1, IFI27, IFI35, IFI44, IFI44L, IFIT5, LGALS3BP, LGALS8, MLKL, MNDA, MX1, MX2, OAS2, OAS3, OASL, OGFR, PARP12, PARP14, PARP15, PML, RIGI, RSAD2, RTP4, SGTB, SHISA5, SLFN5, SPATS2L, STAT1, TRAFD1, TRANK1, TRIM25, TTC21A, USP18, USP25, XAF1, ZBP1, ZNFX1
Column: Table_2.xlsx-Magenta_SF-Unnamed_0; Table_2.xlsx-Magenta_SF-geneid; Table_2.xlsx-Magenta_SF-geneSymbol
Caption: among SF and ISF datasets separately (hub genes are denoted by bold cells in **Supplementary Table 2**)  Click here for additional data file

Genes (50): ALDH2, AREG, CDKN1A, CDKN2A, CEBPE, CHUK, CKAP2L, CREB3L2, CSF1, EEF1A2, EIF4E, ELL2, FOXM1, FOXO3, GABARAP, GATA1, HMGCS1, IL1B, LARP1, LGALS1, LPL, MAFB, MAPK3, MEF2D, MFN2, MVK, MYBL2, NCOA2, NFE2L1, NFE2L2, NFKB2, NFKBIA, NR1D2, PHF12, PIK3R1, PPARG, RELA, RELB, RUVBL1, RXRA, RXRB, SCAP, SIRT2, STAT3, STAT6, TG, TGFA, TREM2, TSC2, TSC22D3
Column: Table_6.xlsx-Median_values-GeTMM
Caption: expression for each activated upstream regulator assessed over time (GeTMM counts and fold change, **Supplementary Table 6**)  Click here for additional data file

Genes (1459): AASS, ABCA3, ABCA9, ABCD4, ABHD12, ABHD2, ABHD4, ABHD5, ABTB1, ABTB2, ACAA2, ACAP1, ACER3, ACIN1, ACOD1, ACOX1, ACP2, ACSL4, ACSS3, ACTA2, ACVR1, ACVR1B, ACVRL1, ADAM15, ADAM19, ADAM9, ADAMTS1, ADAP1, ADAP2, ADGRG1, ADGRG3, ADH5, ADM2, ADORA2A, ADPRH, ADSS2, AGAP3, AGFG2, AGO4, AGPAT2, AHCTF1, AKAP13, AKAP17A, AKAP7, AKIRIN2, AKNA, AKT2, ALDH7A1, ALPL, AMFR, AMN1, ANGPTL4, ANKRD11, ANKRD13A, ANKRD33, ANKRD40, ANKRD55, ANTXR2, ANXA11, AP1AR, AP2A2, AP2M1, AP2S1, APAF1, APH1B, APLP2, APMAP, APOBR, ARAP1, ARAP3, ARF3, ARF5, ARHGAP15, ARHGAP18, ARHGAP25, ARHGAP26, ARHGAP27, ARHGAP30, ARHGAP31, ARHGAP45, ARHGAP9, ARHGEF1, ARHGEF11, ARHGEF2, ARHGEF40, ARID3A, ARID3B, ARID4B, ARID5A, ARID5B, ARIH1, ARL1, ARL2BP, ARL4C, ARL5A, ARL6IP5, ARPC5L, ARRDC2, ARRDC3, ARSA, ARV1, ASXL1, ATF1, ATF7IP, ATG16L2, ATG2B, ATOSA, ATP11B, ATP1B1, ATP6V0E2, ATXN10, ATXN7, ATXN7L3, AUH, AZIN1, B3GAT3, B4GALT1, B4GALT6, B4GAT1, BACH1, BAG3, BAZ1A, BAZ2A, BAZ2B, BCAR3, BCL2, BCL6, BCL7B, BCLAF1, BCO2, BICRAL, BIRC3, BLNK, BLOC1S4, BMP1, BNIP3L, BPNT2, BRD1, BRD10, BRD2, BRD4, BRPF3, BST1, BTD, BTG1, BTG2, C1QC, C1QTNF6, C1RL, C3AR1, C5AR2, CA12, CA13, CA5B, CADM1, CAMK1, CAMK2D, CAMKK2, CAP2, CAPN10, CAPN3, CARD19, CASP3, CASP7, CASP8, CATSPERQ, CBLB, CBX1, CBX7, CCDC12, CCDC174, CCDC183, CCDC186, CCDC24, CCDC40, CCDC69, CCDC88B, CCDC92, CCL14, CCL2, CCL22, CCL8, CCM2, CCNDBP1, CCNJL, CCNL1, CCNL2, CCNT2, CCNY, CCR7, CCRL2, CD101, CD151, CD180, CD27, CD276, CD2AP, CD300H, CD36, CD4, CD47, CD68, CD86, CDA, CDC42BPB, CDC42SE1, CDCA7, CDCP1, CDK2AP2, CDK5R1, CDK9, CDKN2D, CEBPB, CENPX, CEP120, CERCAM, CERS6, CERT1, CFAP206, CFLAR, CGA, CGGBP1, CHIC2, CHID1, CHMP3, CHPF, CHST11, CHST15, CHTOP, CIBAR1, CILK1, CIRSR, CKB, CLASP1, CLCN4, CLDN4, CLEC11A, CLIP1, CLK1, CLK3, CLK4, CMBL, CMTM3, CMTM4, CNKSR3, CNOT2, CNOT3, CNOT6L, CNP, CNPPD1, COL8A2, COLEC12, COMMD10, COP1, COQ9, CORO1B, CORO2A, CPM, CPQ, CPSF2, CPSF7, CREBBP, CREBRF, CREG1, CRISPLD2, CRKL, CRTAP, CRYL1, CRYZ, CSF1R, CSF3R, CSGALNACT2, CSNK1D, CSNK1G2, CSNK1G3, CSNK2A2, CTNNA1, CTSA, CTSB, CTSC, CTSF, CTSZ, CTTNBP2NL, CUL2, CUX1, CWC22, CWH43, CXCL16, CXXC1, CYB5R4, CYFIP1, CYP20A1, CYP2U1, CYRIA, CYSLTR2, CYTH1, CYTIP, DAB2, DAG1, DAGLB, DBNDD2, DCAF11, DCBLD1, DCLRE1A, DCTD, DDIT3, DDX39B, DDX5, DEAF1, DEDD2, DENND11, DENND2A, DENND3, DENND5A, DGAT2, DHRS7B, DHX8, DIAPH1, DIPK1A, DIPK2A, DLAT, DMAC2L, DNAAF11, DNAJC1, DNAJC5, DNM2, DOCK11, DOCK4, DOK3, DPF2, DPP3, DPYD, DPYSL2, DRAM2, DSTN, DTWD1, DUSP1, DUSP16, DUSP2, DUSP3, DUSP6, DYDC1, DYNC1I2, DYRK1A, DYRK2, E2F1, E2F2, E2F5, EAF2, ECE1, ECHDC1, ECM2, EED, EEF2K, EEIG1, EFNA1, EFNB1, EHBP1, EHD1, EHD4, EI24, EIF1, EIF4E1B, EIF4E3, ELF1, ELF4, ELL, ELL3, ELOVL1, ELOVL5, ELOVL7, EMB, EMC1, EMC4, EMC7, ENG, ENOPH1, ENTHD1, ENTPD4, ENTR1, ENTREP3, EP300, EPB41, EPB41L2, EPC1, EPC2, EPHX3, EREG, ERG28, ERGIC1, ETFA, ETS2, ETV1, ETV5, EVA1B, EVI2B, EXOC1, EXOC6B, EXOSC9, EXT1, EZR, FAAP20, FAM107B, FAM110A, FAM117B, FAM13B, FAM149A, FAM174A, FAM204A, FAM20C, FAM217B, FAM219B, FAM220A, FAM234A, FAM3A, FAM76B, FAM89A, FAM89B, FBRS, FBXL20, FBXL3, FBXL5, FBXO34, FBXO38, FBXO6, FBXW2, FCGRT, FCHSD1, FDX1, FEM1C, FERMT3, FEZ2, FGD3, FGFR1OP2, FILIP1L, FKBP14, FKBP9, FLCN, FLT3, FLYWCH2, FMNL1, FMNL3, FMO4, FNBP4, FNIP1, FOLH1, FOS, FOSL2, FOXO4, FRMD4B, FUCA1, FUOM, FYRD1, G0S2, GAA, GAB2, GABRR3, GADD45A, GALNT2, GALNT6, GAREM2, GAS2L1, GATAD2B, GBGT1, GCNT2, GCSAM, GDAP2, GDPD3, GDPD5, GET1, GET4, GGNBP2, GIGYF1, GIT1, GLA, GLB1, GLCCI1, GLIS3, GLMP, GLO1, GLT1D1, GLUL, GM2A, GMEB2, GMIP, GMPR2, GNAI3, GNAS, GNG2, GNL1, GNS, GOT1, GPAA1, GPAT4, GPBAR1, GPBP1, GPCPD1, GPD1L, GPR108, GPR141, GPR34, GPR88, GPSM3, GPT2, GRAP2, GRIPAP1, GRK6, GSAP, GSK3A, GSK3B, GTF2A2, GTPBP2, GUSB, GYG1, H2BC21, H3-3A, H3-3B, HABP4, HACD4, HACL2, HAVCR2, HBA2, HBP1, HCAR1, HCST, HDAC4, HDDC3, HECA, HELZ2, HERC3, HERPUD2, HEXB, HEXIM1, HEY1, HGF, HHEX, HIBADH, HIP1R, HIPK3, HIRA, HLCS, HMOX2, HNMT, HNRNPF, HNRNPH3, HNRNPK, HPRT1, HS3ST1, HSD17B4, HSH2D, HSPA2, HTD2, HTRA1, HYDIN, ICA1, ICAM1, IDO1, IDO2, IDUA, IER2, IER3, IER5, IFNGR2, IFRD1, IFT46, IFT56, IFT57, IGF2BP2, IGFBP4, IGFBP6, IGSF6, IKBKB, IKBKE, IL16, IL17RA, IL18, IL18R1, IL18RAP, IL1B, IL1R1, IL1RAP, IL1RN, IL22RA2, IL6R, IL6ST, ING3, ING4, INPP5A, INPP5K, IP6K1, IP6K2, IPMK, IQGAP1, IQSEC1, IRAG2, IRAK3, IRF1, IRF2, IRF2BPL, ISG20, ISOC1, ITFG1, ITGA5, ITGB1, ITGB5, ITPRIP, ITPRIPL1, IVD, IVNS1ABP, JAG1, JAM3, JAML, JKAMP, JMJD1C, JOSD2, JSRP1, JUNB, KANK1, KANK2, KAT5, KATNAL1, KATNBL1, KBTBD7, KCMF1, KCNJ15, KDELR1, KDM2A, KDM3B, KDM5A, KDM5B, KDM6B, KDM7A, KHNYN, KIAA0232, KIAA0513, KIF1C, KIFBP, KIFC3, KLC4, KLF13, KLF6, KLHDC3, KLHL2, KLHL24, KMT2C, KMT5A, KMT5B, KNCN, LAG3, LAMP3, LANCL1, LAPTM4A, LAPTM4B, LBR, LCP2, LENG8, LETM2, LGMN, LHFPL2, LIMA1, LIMCH1, LIMD2, LIMK2, LINGO3, LIPA, LLGL2, LMBRD1, LMBRD2, LMF1, LMF2, LMNB1, LNPK, LONRF3, LPAR1, LPCAT2, LPL, LRCH4, LRG1, LRIF1, LRP1, LRP10, LRP4, LRPAP1, LRRC25, LRRC42, LRRFIP1, LYN, LYST, M6PR, MAEA, MAF1, MAFB, MAFG, MAN1C1, MAN2A2, MANBA, MAP1LC3A, MAP2K7, MAP3K14, MAP3K2, MAP3K4, MAP4K4, MAPK13, MAPK14, MAPK3, MARCHF3, MARCHF6, MARCHF7, MARF1, MARK2, MAU2, MAVS, MB21D2, MBD6, MBNL3, MBOAT1, MBOAT2, MBOAT7, MBP, MCL1, MCMBP, MCRS1, MCTP1, MDFIC, ME1, MED13L, MEF2D, MEMO1, MEPCE, MERTK, MESD, MFF, MGAT4B, MGST2, MICU2, MIDN, MIER1, MIF4GD, MINDY1, MKNK1, MKRN1, MLF2, MLLT6, MMD, MMP1, MMP12, MMP14, MMP19, MMP25, MMP27, MNT, MOB3A, MOCOS, MOGAT1, MOGAT2, MORN4, MPHOSPH6, MPIG6B, MPO, MPP1, MPZL1, MRC2, MRPL52, MRPS6, MS4A7, MSC, MSL2, MSR1, MSRB1, MTA1, MTF1, MTFR1L, MTG2, MTMR14, MTMR2, MTMR3, MTSS1, MXD1, MYB, MYO10, MYO1E, MYO1G, MYO9B, N4BP1, NAAA, NABP1, NACC1, NACC2, NADK, NADK2, NAGA, NAGLU, NAGPA, NAIP, NAPSA, NASP, NBEAL2, NCF1, NCOA2, NCOR1, NCR1, NDFIP1, NECTIN2, NES, NFAM1, NFAT5, NFATC3, NFE2, NFIC, NFIL3, NFKB2, NFKBIA, NFKBIZ, NHLRC2, NIBAN3, NICN1, NIPBL, NKIRAS1, NLRP12, NLRX1, NOD2, NOTCH1, NOTCH2, NPC2, NPEPPS, NPL, NPTX1, NR2C2, NR2E1, NRBF2, NRBP1, NRP1, NRP2, NSRP1, NT5C2, NT5C3A, NTAQ1, NUAK1, NUAK2, NUCB1, NUCLEOLIN, NUDT4, NUDT9, NUMB, NUP153, NUP50, NUS1, NXPE4, NXPH3, OAZ2, OFD1, OGA, OGT, OLR1, ORAI1, ORAI2, OSBPL1A, OSBPL2, OSBPL6, OTOA, OTUD5, P2RY10, P2RY13, P2RY6, P4HA2, PAFAH1B1, PAG1, PAIP1, PALLD, PAM, PAN3, PAQR7, PARP1, PBX2, PBXIP1, PCBP1, PCDHGA4, PCF11, PCIF1, PCMT1, PCMTD1, PCOLCE2, PCP4L1, PDCD6IP, PDE3B, PDE8A, PDLIM2, PDLIM7, PDPK1, PEA15, PEAK3, PECAM1, PELI1, PEPD, PFKFB3, PFKP, PGAP6, PGD, PGGHG, PGM2, PGPEP1, PGRMC1, PGS1, PHACTR2, PHC1, PHF1, PHF12, PHF21A, PHF23, PHF3, PHGDH, PHLDB1, PHOSPHO1, PHTF2, PI4K2A, PIAS1, PIAS3, PIEZO1, PIGF, PIGH, PIGK, PIGS, PIGT, PIK3CB, PIK3CD, PIK3R6, PIM1, PINK1, PIP5K1C, PITPNM1, PKD2, PLA2G12A, PLA2G4A, PLAC9, PLAU, PLBD1, PLBD2, PLD3, PLEKHA8, PLEKHJ1, PLEKHM3, PLIN5, PLK3, PLOD1, PLOD3, PLPP2, PLPPR3, PLSCR1, PLTP, PLXDC2, PLXND1, PM20D2, PMAIP1, PMP22, PNISR, PNMA8C, POMGNT1, POR, POU2F3, PPM1A, PPM1D, PPM1J, PPM1M, PPP1R12A, PPP1R3B, PPP1R3D, PPP2CB, PPP2R2A, PPP2R5A, PPP2R5B, PPP3CC, PPP4C, PRCP, PREX1, PRKAA1, PRKACA, PRKAG2, PRKAR2B, PRKCD, PRKCSH, PRKD2, PRNP, PROK2, PRPF38A, PRPF39, PRPF40B, PRR14, PRR15, PRRC2B, PRUNE1, PRXL2A, PSAP, PSD3, PSMD10, PSME3IP1, PSMF1, PSTPIP1, PSTPIP2, PTBP3, PTEN, PTGER4, PTGIR, PTGS2, PTK2B, PTMS, PTP4A1, PTPN12, PTPN21, PTPRC, PTPRE, PTPRS, PUDP, PUM2, PXK, PXN, QPCT, R3HDM4, RAB11FIP1, RAB11FIP4, RAB12, RAB13, RAB24, RAB27A, RAB37, RAB3IL1, RAB44, RAB5C, RAB8B, RABEP2, RAF1, RALGAPA2, RAMP2, RANBP9, RANGAP1, RAPGEF2, RARA, RARG, RASA2, RASA3, RASGRP2, RASGRP4, RASSF1, RASSF2, RASSF3, RASSF5, RB1, RB1CC1, RBBP6, RBM33, RBM38, RBM39, RBM4, RBM5, RBMS2, RBMX, RBPJ, RC3H1, RCAN3, RCN2, RCN3, RDX, REL, RELA, RELL2, REXO2, RFFL, RFXAP, RGMB, RGS14, RGS3, RHOQ, RILPL1, RILPL2, RIMKLA, RIPOR2, RIT1, RMND5A, RNASEH1, RNF10, RNF103, RNF11, RNF115, RNF149, RNF157, RNF167, RNF170, RNF183, RNF19A, RNF19B, RNF24, RNF34, RNF44, ROPN1L, RPN2, RPP14, RPS6KA1, RRAGA, RSPRY1, RSU1, RTN4, RUBCNL, RYK, S100A11, S1PR1, S1PR2, S1PR4, SAFB, SAFB2, SAMSN1, SAP25, SASH3, SAXO6, SBNO2, SCAF11, SCARB1, SCARF1, SCCPDH, SCN2A, SDC2, SDC4, SDHAF3, SDHC, SDR9C7, SELENON, SELL, SELP, SEMA4A, SEPTIN1, SEPTIN8, SEPTIN9, SERINC5, SERPINH1, SERTAD3, SESN2, SETD2, SETD7, SF3A1, SF3B1, SFN, SFT2D1, SGMS2, SGSM2, SH2B3, SH2D3C, SH3D19, SH3PXD2B, SHKBP1, SHMT2, SHOC2, SHTN1, SIAE, SIK3, SIL1, SIN3A, SIPA1, SIPA1L1, SIRT7, SKI, SKIL, SLAMF9, SLC11A2, SLC12A6, SLC13A3, SLC16A13, SLC16A3, SLC16A5, SLC17A5, SLC1A3, SLC25A28, SLC25A33, SLC25A35, SLC26A6, SLC27A1, SLC27A4, SLC2A8, SLC35A1, SLC35A4, SLC35F2, SLC35F6, SLC38A12, SLC38A2, SLC38A7, SLC39A1, SLC3A2, SLC46A1, SLC46A2, SLC66A2, SLC7A7, SLC7A8, SLC9A9, SLCO4A1, SLPI, SLU7, SMAD4, SMARCD2, SMCHD1, SMCO4, SMNDC1, SMU1, SMURF1, SNAP29, SNAPIN, SNRK, SNX1, SNX10, SNX12, SNX16, SNX17, SNX24, SNX5, SNX7, SNX9, SOAT1, SOD2, SON, SORD, SORL1, SP1, SP2, SP3, SPATA24, SPCS1, SPEN, SPIDR, SPPL2A, SPPL3, SPRED1, SPRTN, SPRY2, SPTLC2, SPTLC3, SREBF2, SRGN, SRRT, SRSF5, SSH2, STAB1, STARD8, STAT5B, STAT6, STBD1, STIM1, STK10, STK17A, STK17B, STK24, STK26, STK38, STK38L, STK4, STK40, STRADA, STX11, STX2, STX5, STXBP2, STXBP5, STXBP6, SUCNR1, SUMF1, SUPT4H1, SUSD1, SVIL, SWT1, SYCP2, SYK, TAB2, TACC3, TAF11, TAFA5, TAGAP, TAGLN2, TANK, TARS1, TAX1BP3, TBC1D10B, TBC1D15, TBC1D23, TBC1D9, TBCB, TBX6, TCEAL8, TCN2, TESK1, TESPA1, TEX264, TFDP1, TFG, TG, TGFA, TGFBR2, TGM3, THEMIS2, TIPARP, TIPE2, TLE3, TLE4, TLNRD1, TLR3, TM2D1, TM7SF2, TM9SF4, TMBIM1, TMCC1, TMEM106C, TMEM120A, TMEM131L, TMEM140, TMEM14C, TMEM150B, TMEM154, TMEM161A, TMEM26, TMEM40, TMEM59, TMEM70, TMEM80, TMEM87B, TMEM94, TMF1, TMIGD3, TMX2, TNFAIP3, TNFAIP6, TNFRSF11A, TNFRSF1A, TNFSF12, TNFSF13B, TNFSF4, TNFSF9, TNRC6B, TNS1, TNS3, TOX4, TP53I11, TP53INP2, TPCN1, TPI1, TPM4, TPMT, TPST1, TRA2A, TRAF3IP2, TRAK1, TREM2, TRIB1, TRIB3, TRIM13, TRIM33, TRIM47, TRIM56, TRIM69, TRPM2, TSC22D3, TSPAN3, TSPAN31, TSPAN32, TSPAN4, TSPAN5, TSPO, TTC32, TTL, TTYH2, TUBA4A, TUBB6, TWSG1, TXNDC12, TYK2, UBAC1, UBAP1, UBE2B, UBE2D2, UBE2D4, UBE2H, UBE2Q2, UBN1, UBXN2B, UCHL5, UCP2, UFM1, ULK1, UNC93A, UPB1, UPF2, USP11, USP14, USP15, USP19, USP3, USP31, USP32, USP45, UST, UVRAG, UXS1, VAMP4, VASP, VCAM1, VDAC1, VDR, VEZF1, VKORC1, VNN1, VPS45, VSIR, VSTM1, WAC, WAS, WDR3, WDR33, WDR45, WDR54, WDR59, WHRN, WSB1, WSB2, WTAP, WWP1, XBP1, XPA, XPNPEP1, XPO6, XYLT2, YDJC, YEATS4, YIPF4, YJU2, YPEL3, YPEL5, YTHDC1, YY1, ZBED6, ZBED8L, ZBTB34, ZBTB7B, ZC3H11A, ZC3H12D, ZC3H7A, ZC3H7B, ZDHHC18, ZDHHC20, ZDHHC24, ZDHHC6, ZEB1, ZFAND3, ZFAND6, ZFP90, ZMIZ1, ZMPSTE24, ZNF143, ZNF217, ZNF281, ZNF326, ZNF365, ZNF467, ZNF579, ZNF655, ZRANB1, ZSWIM8
Column: Table_1.xlsx-ISF_48-96_hrs-Symbol
Caption: cultures at 6 days (Figure 3C). An entire list of DEGs is available at **Supplementary Table 1**  Click here for additional data file

Genes (322): ACIN1, ACP2, ACVR1B, ADAM19, ADORA2A, AKNA, ALDH16A1, ANKRD37, AOAH, AQP8, ARF4, ARHGAP45, ARHGEF1, ARID3A, ASPHD2, ASRGL1, ATOSB, ATP11B, AZU1, B4GALT6, BIN1, BLNK, BLOC1S4, BMP1, BNIP3, BRD4, BTD, BTG1, C1QTNF6, CA12, CADM1, CAMK2D, CBX7, CCDC12, CCDC88B, CCNL2, CCNY, CCRL2, CD14, CD151, CDK6, CDKN2B, CEBPB, CEMIP, CERS6, CHTOP, CKB, CLDN23, CLDND1, CMTM4, CNOT3, CNPPD1, CNTN1, CNTRL, COXFA4L2, CPQ, CREBRF, CRISPLD2, CSNK1G2, CTSF, CTSZ, CXXC1, CYP20A1, CYRIA, CYSLTR2, DAG1, DCAF11, DCSTAMP, DEDD2, DENND1B, DENND2A, DENND3, DGAT2, DIPK1A, DNASE1L1, DOK6, DST, DTNA, DUSP1, DUSP14, DYNC1LI2, DZIP1, ECE1, EFEMP1, EHD1, ELANE, ELL, ELOVL5, EMC4, EPB41, EVI2B, EXPH5, FAM149A, FAM162A, FAM193B, FAM234A, FBXL5, FKBP14, FLCN, FLNB, FMNL1, FMNL2, FNDC4, FOLH1, GAS2L1, GIGYF1, GLB1, GLO1, GNPDA2, GOLGA7B, GRK2, GSK3A, GSTA4, H1-4, H2AC6, H2BC21, H2BC4, H4C11, H4C3, H4C8, HABP4, HACD4, HDAC9, HGF, HILPDA, HIP1R, HIRA, HNRNPF, HNRNPM, HPRT1, HS3ST1, HTRA1, HYDIN, IER2, IER5, IFNGR2, IGF2BP2, IGFBP6, IL1B, IL6R, INPP5K, IRF2BP2, ISG20, ITGAX, ITGB1, ITGB3, ITGB7, JAM3, KCNJ15, KDM6B, KIFC3, KLHL25, LAPTM4B, LAPTM5, LDHA, LIMD2, LIMK2, LMNB1, LOX, MARCKSL1, MBD6, MBOAT2, MDFIC, MET, MIF4GD, MLLT11, MMP12, MMP19, MORN4, MPI, MPIG6B, MPO, MSC, MSR1, MTMR2, MYB, MYO10, MYO1E, NAGLU, NCR1, NDST1, NECTIN1, NES, NLRP12, NOD2, NRN1, NRP2, NSF, OLR1, OSBPL2, OSBPL8, P2RY13, P2RY14, P4HA1, P4HA2, PAM, PARVB, PBX2, PCP4L1, PEA15, PEAK3, PFKP, PGK1, PGS1, PHF1, PI4K2A, PIK3CD, PIK3R6, PKIB, PLAU, PLEKHA1, PLEKHA8, PLIN2, PLOD1, PLPP2, PLXDC2, PLXND1, PMAIP1, PPARGC1A, PPM1J, PPP1R16B, PPP1R21, PRDX4, PRDX6, RAB11FIP4, RAB12, RAB24, RASSF3, RBM38, RBM4, RBMS2, RCBTB2, RCN2, RESF1, RFFL, RFXAP, RGS1, RGS3, RHOB, RIMKLA, RNF122, RNF157, RNF167, RNF44, RSU1, RUSC2, RYK, SAFB2, SAP25, SBNO2, SCRN1, SDC2, SDC4, SELP, SEPTIN8, SERPINB6, SF3A1, SHC3, SHKBP1, SIRT7, SKI, SLAMF6, SLC11A2, SLC16A13, SLC22A23, SLC27A4, SLC2A1, SLC35A1, SLCO4A1, SLPI, SNX17, SORD, SORL1, SPECC1, SPPL2A, SPRY2, SPTLC3, SRRT, ST6GALNAC4, STARD8, STK26, STXBP2, SUCNR1, SYT12, TAGLN2, TAX1BP3, TBC1D23, TESK1, TGFBR2, TKT, TLCD3A, TMC6, TMC8, TMEM154, TMEM259, TMEM26, TNFSF12, TNFSF9, TNS1, TPI1, TRAF3IP2, TRIB1, TRIM28, TRUB2, TUBB, ULK1, UPB1, UST, UXS1, VAMP4, VDAC1, VDAC2, VDAC3, VKORC1, VLDLR, VNN1, VWA1, XPNPEP1, YPEL3, ZBED8L, ZNF217, ZSWIM8
Column: Table_1.xlsx-ISF_96_hrs-6_d-Symbol
Caption: cultures at 6 days (Figure 3C). An entire list of DEGs is available at **Supplementary Table 1**  Click here for additional data file

Genes (621): ABCD4, ACAA1, ACAP1, ACBD3, ACTB, ACTN4, ADA, ADAP1, ADM, ADPRS, AGAP3, AHCY, AIG1, AKAP9, AKR1E2, ALDH1L2, ALG2, ALOX5AP, ALPL, AMOTL1, AMPD2, ANKEF1, ANKRD34B, ANLN, ANO8, AP2A1, AP2A2, AP2M1, APMAP, AQP3, ARHGAP1, ARHGAP30, ARHGAP4, ARHGAP45, ARHGDIA, ARHGEF1, ARHGEF39, ARIH1, ARRB2, ASAP2, ASF1B, ASPM, ASRGL1, ATP2A3, AURKB, BBS7, BCAR1, BID, BIRC5, BLNK, BNIP3, BPI, BPIFB4, BUB1, BUB1B, C6orf136, CACNA1B, CACNA1G, CACNB1, CACNG3, CAMK2N1, CAPN1, CARTPT, CASP9, CATSPERD, CBX4, CCDC12, CCDC169, CCDC28A, CCN2, CCNB1, CCND3, CCR2, CD109, CD47, CD72, CD74, CD9, CDC20, CDC25C, CDC45, CDC6, CDCA2, CDCA3, CDCA4, CDCA7L, CDCA8, CDH3, CDK1, CDK2AP1, CDKN1A, CDKN2A, CDKN2C, CDR2L, CENPA, CENPF, CENPI, CENPM, CENPN, CENPT, CEP170B, CEP55, CERCAM, CFL1, CHI3L1, CHPF, CIT, CKAP2L, CKAP5, CLDND1, CLEC5A, CLPX, CMTM7, CNN2, CNTN1, COPS8, CORO2A, COX7A1, COX7A2L, CPEB4, CRABP2, CRIM1, CRIP2, CROT, CRYAB, CSK, CSNK2A2, CTSF, CTSL, CTSV, CTTN, CYP27B1, CYRIB, CYSLTR2, DAZAP1, DBP, DCAF10, DCAF15, DDIT3, DDX39A, DENND2D, DEPDC1B, DGAT2, DGKD, DHCR7, DHRS11, DHRS7B, DIPK1A, DLGAP5, DNAJA4, DNAJB4, DNAJB9, DNMT1, DOCK2, DOCK8, DOCK9, DOP1B, DSTN, DYNC1LI2, EAF1, ECT2, EDIL3, EFEMP1, EFHD2, EGLN3, EIF4A2, EIF4B, ELANE, ENO2, ERLEC1, ERO1A, EXO1, EXT1, EZR, FA2H, FAM111B, FANCD2, FBXL5, FBXO32, FBXO5, FEN1, FES, FGR, FKBP14, FMNL1, FMNL2, FOXM1, FURIN, FXR1, FXYD6, FZD7, G6PD, GAPT, GARIN1A, GAS2L1, GAS6, GCDH, GFPT1, GHITM, GINS2, GIPC2, GJA5, GJC1, GLIPR2, GMPR2, GNAI2, GNB2, GNG7, GOLGA4, GOLGA7B, GOLGB1, GRK2, GRSF1, GTPBP2, GTSE1, GXYLT2, GYG1, H1-3, H2AX, H3-3A, HABP4, HACD1, HASPIN, HAUS8, HBP1, HCK, HDAC1, HDAC9, HEY2, HID1, HILPDA, HIRIP3, HJURP, HK3, HLA-DMA, HLA-DOA, HMGB1, HMGB2, HMMR, HNRNPA2B1, HNRNPA3, HNRNPM, HOMER3, HOPX, HRH2, HS1BP3, HSD3B7, HSP90B1, HSPA13, HSPA5, HSPA9, HSPB7, IGFBP6, IKZF1, IL17RC, IL18, IL18RAP, IL1R2, IL6R, INCENP, INO80C, INPPL1, INSYN1, IQGAP3, ITGB3, JAML, KAZN, KCNJ15, KDM3A, KIAA0513, KIF11, KIF15, KIF18B, KIF20A, KIF22, KIF23, KIF2C, KIF4A, KIFC1, KLHL21, KLHL24, KNSTRN, LBR, LCN2, LFNG, LIG1, LIG3, LIMK2, LIMS2, LMAN1, LMNB1, LOX, LPCAT2, LPCAT3, LRG1, LRRC4B, LRRC57, LST1, LTF, LY9, LYN, LYPLA2, LYZ, MACROH2A1, MAFF, MAMDC2, MANSC1, MAPKAPK3, MARVELD1, MASTL, MATCAP1, MAVS, MCM2, MCM3, MCM4, MCM5, MCM6, MCM7, MCOLN2, MCRIP2, MDH1, MEF2D, MEGF9, MELK, MET, MFNG, MGST1, MICU1, MID1IP1, MIS18A, MLLT11, MMP1, MMP25, MMP9, MOGAT1, MPHOSPH10, MPP1, MS4A3, MSANTD3-TMEFF1, MSC, MSRB1, MTFR2, MTHFD2, MTMR14, MTMR2, MTUS1, MTX3, MYBL2, MYD88, MYLIP, MYO10, MYO1B, MYO1D, MYO1F, NADK, NAIP, NAT14, NBEAL2, NBL1, NBR1, NCALD, NCAPD2, NCAPG, NCAPG2, NCAPH, NCAPH2, NCKAP1, NDC80, NDP, NDUFAF4, NEK2, NFATC1, NFATC2IP, NFE2, NFE2L1, NHERF1, NHS, NHSL3, NLRC4, NOL11, NRM, NRN1, NSF, NSMAF, NT5C2, NTF4, NUDT3, NUSAP1, ODF2, OLFM4, OPTN, ORC1, ORMDL1, OSGIN2, OXCT1, OXR1, P2RY13, P4HA2, PAFAH2, PAK1, PAPSS2, PARVB, PBK, PCMTD1, PCSK1N, PDE2A, PEAK3, PECR, PEF1, PFN1, PGD, PGM1, PHF19, PHLDA3, PI4K2A, PID1, PIK3CD, PITPNA, PKP1, PLA2G4A, PLEKHA1, PLEKHA8, PLK1, PLSCR1, PLTP, PLXNB2, PNMA2, POC1A, POLA2, PPARGC1A, PPAT, PPBP, PPFIBP1, PPP1R15A, PRC1, PREX1, PROK2, PRPF38A, PRPSAP2, PRR11, PSME3, PTGES, PTK2B, PTPRE, RAB12, RAB3D, RACGAP1, RAD51, RAI14, RAMP2, RANGAP1, RASSF2, RASSF8, RBMS2, RBMX, RCN2, RCSD1, REEP4, RETN, RETREG1, RGS18, RHNO1, RHOG, RILP, RIMKLA, RIPOR2, RMND5A, RRM1, RUSC2, S100A12, S1PR1, S1PR4, SACK1D, SAMD4A, SASH3, SCAMP2, SCIN, SCRN1, SDHA, SEC63, SEL1L, SELENOK, SELL, SELP, SEPTIN9, SERINC1, SERPINB1, SFT2D1, SGMS2, SH3KBP1, SHCBP1, SHD, SHKBP1, SHMT1, SKA1, SKA3, SLA, SLAMF7, SLC20A1, SLC22A23, SLC25A20, SLC26A3, SLC29A1, SLC2A1, SLC31A2, SLC35D2, SLC38A10, SLC39A14, SLC39A8, SLC46A1, SLC66A2, SLC66A3, SLC6A8, SLC7A7, SLFN11, SLPI, SLU7, SMARCD3, SMC1A, SMCHD1, SMIM13, SMIM35, SNN, SNRNP48, SORD, SPAG5, SPAG9, SPART, SPATA6, SPC24, SPC25, SPECC1, SPIRE1, SRRT, SRSF1, SRSF3, SRSF7, SSC5D, ST3GAL1, ST3GAL6, ST8SIA5, STAM, STAT5B, STBD1, STK24, STOML2, STX3, SUSD5, TACC2, TACC3, TAX1BP1, TCF19, TCF20, TECPR1, TFDP1, TGIF1, TGM3, THAP5, THEMIS2, TIMELESS, TIPE3, TK1, TLE1, TLNRD1, TMC6, TMC8, TMEM200A, TMEM220, TMEM263, TMEM74B, TMOD1, TNFSF14, TNFSF15, TNIP1, TNS1, TOP2A, TOR2A, TOR3A, TOX2, TPX2, TRIB3, TRIM8, TRIP13, TRNT1, TROAP, TSPAN14, TSPAN32, TSPEAR, TTC9, TTYH3, TUBA1A, TUBB, TUBB4B, TUBG1, U2AF2, UBE2C, UBE2E3, UBE2R2, UCHL1, UHRF1, UPB1, USP50, USP53, VASN, VCF1, VGF, VLDLR, VNN1, VSTM1, VWA1, WAS, WDR1, WDR76, WFDC1, WHR1, XPR1, YWHAB, ZFAND2A, ZFYVE16, ZNF667, ZWINT
Column: Table_1.xlsx-ISF_6-10_d-Symbol
Caption: cultures at 6 days (Figure 3C). An entire list of DEGs is available at **Supplementary Table 1**  Click here for additional data file

Paper: PMC8692379 (part 1 of 4)
